Paper: PMC3606351
Source: Rummagene, which extracts columns of genes from supplementary tables. Genes are given as human symbols even where the study used another organism, and not in the table's order.

Column: 1756-8935-6-3-S3.docx-0-TARGET
Caption: enzyme (Invitrogen) according to manufacturer’s instructions. cDNA concentrations were assessed via internal housekeeping gene glyceraldehyde-**3**  Additional file 3: Table S1PCR primers. Tables of primers utilized for experiments described in this manuscript  Click here for file
Genes (11): SUZ12 RBBP7 EED RBBP4 FOXP3 CDKN3 CAPN12 ARHGEF6 EZH2 VAV1 COL1A1
